Paper: PMC5430819
Source: Rummagene, which extracts columns of genes from supplementary tables. Genes are given as human symbols even where the study used another organism, and not in the table's order.

Column: 41598_2017_Article_1182.nxml--Gene
Caption: members. Among them, seventeen mutations were confirmed to be cosegregated with congenital cataracts (Table **1**)  The pathogenic mutations identified in Chinese families with congenital cataractPolyphen-2CRYBA4CRYGSCRYBA1HSF4EZRVIMMIPCRYBB2CRYBA2BFSP1CRYGDPAX6
Genes (12): BFSP1, CRYBA1, CRYBA2, CRYBA4, CRYBB2, CRYGD, CRYGS, EZR, HSF4, MIP, PAX6, VIM
